Paper: PMC12817333
Gene lists read by software from the paper's tables and supplementary files (Rummagene). Names were converted to human gene symbols, whatever the organism studied; row order is not kept.

Column: dmm-19-052376-s1.pdf-7-Target_Gene
Genes (10): GCG, INS, ISL1, MAFA, NKX6-1, PAX4, PCSK1, PDX1, SST, TBP

Column: dmm-19-052376-Dataset1.xlsx-Sheet1-CODESET_DETAILS; dmm-19-052376-Dataset1.xlsx-Sheet1-Unnamed_8
Genes (147): ABCC8, AFP, AHR, ALB, ALDH1A3, ALDOB, AMY2A, ARNT, ARX, ASH2L, ATP2A2, ATP2A3, B2M, BHLHA15, CACNA1D, CDH1, CDH2, CDX2, CHGA, CHGB, CPA1, CPE, CXCR4, CYP1A1, CYP2E1, CYP3A4, DDIT3, DKK4, EIF2A, EIF2D, EIF5B, EOMES, EPAS1, FABP2, FGF17, FGF2, FGF4, FOXA1, FOXA2, FOXD3, FOXE1, FOXO1, G6PC2, GAPDH, GAST, GATA2, GATA4, GATA6, GCG, GCGR, GCK, GHRL, GIPR, GLIS3, GLP1R, GSC, GUSB, HADH, HAND1, HAND2, HHEX, HIF1A, HK1, HK2, HNF1A, HNF1B, HNF4A, HPRT1, HSPA5, IAPP, IGF1, IGF1R, IGF2, IGF2R, IL1R1, INS, INSM1, INSR, ISL1, ITPR1, ITPR2, ITPR3, KCNJ11, KCNK1, KCNK3, KMT2C, LDB1, LDHA, MAFA, MAFB, MED15, MEOX1, MIXL1, MNX1, MYC, NANOG, NEUROD1, NEUROG3, NKX2-1, NKX2-2, NKX6-1, NPAS4, NR4A1, NR5A2, ONECUT1, OSR1, OTX1, OTX2, PAM, PAX4, PAX6, PCSK1, PCSK1N, PCSK2, PDGFRA, PDX1, PECAM1, POLR2A, POU3F4, POU5F1, PPY, PROX1, PTF1A, RBBP5, RBPJ, RBPJL, RFX6, RYR2, SCG5, SIX3, SLC16A1, SLC2A1, SLC2A2, SLC30A8, SOX17, SOX2, SOX4, SOX9, SST, TBP, TBXT, UCN3, UCP2, VEGFA, WDR5, ZFP42, ZIC1
